Paper: PMC3353974
Gene lists read by software from the paper's tables and supplementary files (Rummagene). Names were converted to human gene symbols, whatever the organism studied; row order is not kept.

Column: pone.0034185.s002.doc-0-Gene_Symbol
Caption: were differentially expressed between pigmented hair sheaths (HS) and non-pigmented HS with statistical significance (**Table S2**)  Gene transcripts with significant upregulation (a) and downregulation (b) in non-pigmented hair bulb versus pigmented hair bulb. Top twenty five genes sorted by the false discovery rate (q-value).(DOC)  Click here for additional data file
Genes (18): PI15 SLC26A9 DBI TLR5 BTG4 SGCA KNL1 BEST1 CLDN12 ERCC6 DDX28 HAPSTR1 USE1 SCLY EFCAB6 VPS26C NPR1 PLK4

Column: pone.0034185.s002.doc-1-Gene_Symbol
Genes (12): SLC35F2 PLSCR2 PCDHAC2 GREB1 MALT1 PTGFR ACHE CHL1 VSIG4 OLR1 MASP1 POGLUT1

Column: pone.0034185.s001.doc-0-Gene_Symbol
Caption: significance (Table S2). 2289 genes were differentially expressed between pigmented HBs and non-pigmented HBs (**Table S1**)  Gene transcripts with significant upregulation (a) and downregulation (b) in non-pigmented hair bulb versus pigmented hair bulb. Top twenty five genes sorted by the false discovery rate (q-value).(DOC)  Click here for additional data file
Genes (15): APOF CETN1 RBBP5 ELAVL4 CA5A REG3A RARRES1 CA10 GALNT9 UPK2 HDAC7 IL22RA2 LY86 SZT2 INSL5

Column: pone.0034185.s001.doc-1-Gene_Symbol
Genes (22): XK KCNA2 ZNF324 GPRC5B TYRP1 HTR6 TACSTD2 DAD1 TPBG RPS28 MLANA COMMD9 HLA-A SOX18 SRSF8 RHOA CYLD SLC2A1 PKMYT1 HSP90AB1 RPP30 TSPAN10

Column: pone.0034185.s005.doc-0-Gene
Caption: quantitative PCR analysis (Fig. 1) using protocols described elsewhere [41]. Primer sequences are listed (**Table S5**)  Primer sequences for defined genes. (DOC)  Click here for additional data file
Genes (13): ERCC1 ERCC5 XPA ERCC4 POLH TYRP1 ERCC2 TYR DCT ERCC3 ERCC6 GPN1 DDB2
